Gene lists read by software from the paper's tables and supplementary files (Rummagene). Names were converted to human gene symbols, whatever the organism studied; row order is not kept.

Genes (10): FRMD7, S100A7A, TBC1D3G, KISS1R, DEFB4A, CHRNB3, HABP2, OLAH, OR5M11, OTX2
Column: ol-20-04-11975.nxml--Gene_symbol
Caption: 10 DEGs were identified in both screening methods (Fig. 1H). Details are shown in **Table II**  Upregulated genes (n=10) associated with a poor colorectal carcinoma prognosis in The Cancer Genome Atlas databaseDEFB4AHABP2OLAHTBC1D3GKISS1RFRMD7S100A7AOTX2OR5M11CHRNB3

Paper: PMC7448564
